Paper: PMC6196572 (part 1 of 4)
Gene lists read by software from the paper's tables and supplementary files (Rummagene). Names were converted to human gene symbols, whatever the organism studied; row order is not kept.

Column: 13148_2018_555_MOESM3_ESM.xlsx-Inc_Meth_Prom-NME1
Caption: versus normal colon tissue, we performed DNA methylation analysis on 40 normal colon and 8**3**  Dataset 1: RRBS methylation data from colon tumors vs. normal colon samples. Dataset contains methylated CpG sites for 83 colon tumors and 40 normal colon samples. Additionally, gene names with corresponding counts of differential methylation are provided for gene bodies and promoter regions. (XLSX 797 kb)
Genes (1623): AAMP AASS ABCA3 ABCB9 ABCC1 ABHD16B ABHD8 ACAP3 ACBD4 ACOXL ACP4 ACSM4 ACTL6B ACVR1B ACY3 ADAD1 ADAM11 ADAMTS19 ADAMTS2 ADAMTSL2 ADARB2 ADCK2 ADCY5 ADD3 ADGRA1 ADGRA2 ADGRB1 ADGRG1 ADGRG4 ADGRL1 ADIRF ADK ADORA2A ADPRHL1 ADRA1D AEBP1 AFAP1 AFMID AGBL1 AGPAT3 AICDA AIFM3 AIMP1 AIMP2 AKAP8L AKIP1 ALAS1 ALDH1L1 ALDH3A1 ALDH3B1 ALDOA ALKBH6 ALOX12B AMDHD2 AMER2 AMZ1 ANGPTL8 ANKRD16 ANKRD2 ANKRD30A ANKRD30BL ANKRD34B ANKRD46 ANKRD50 ANKRD55 ANKRD60 ANLN ANO1 ANPEP ANTXR2 ANXA8 ANXA9 AOPEP AP1G2 AP3D1 AP5Z1 APOBR APOC2 APOC4 APOL2 AQP7 AQP8 ARAF ARFGAP1 ARFRP1 ARHGAP1 ARHGAP15 ARHGAP45 ARHGEF15 ARHGEF4 ARHGEF5 ARL4C ARL6IP1 ARL6IP4 ARMCX1 ARMH1 ARPC3 ARRB2 ARSF ART1 ASB18 ASXL3 ATF5 ATG13 ATG4C ATG9B ATP10A ATP13A2 ATP1B1 ATP2A3 ATP2B3 ATP5MC1 ATP8A2 ATP8B2 AVPR1B AXIN2 B3GAT3 B3GNT8 B4GALNT1 BAD BANF1 BCAP31 BCAR1 BCAR3 BCL9L BECN2 BEND2 BEST2 BLOC1S3 BMF BMP1 BMP7 BORCS8 BPIFA2 BPIFA3 BPIFB1 BPIFB3 BPIFB6 BRAF BRF1 BRMS1 BSG BTBD9 C10orf143 C10orf62 C11orf21 C12orf57 C14orf180 C16orf89 C18orf63 C19orf12 C19orf25 C19orf33 C1QTNF6 C1QTNF8 C1orf116 C1orf226 C20orf141 C20orf202 C20orf203 C3orf18 C5AR1 C5AR2 C6orf118 C8A C8orf58 C9orf152 C9orf57 CA7 CACFD1 CACNA1H CACNA1I CACNA2D1 CACNG6 CACNG7 CADM2 CADM3 CALCB CALD1 CALML6 CALN1 CAMK2B CAMK2N1 CAMKK2 CAPN2 CAPN8 CARD14 CARD9 CARHSP1 CASK CAST CASZ1 CATIP CBARP CBFA2T3 CBX6 CBX7 CBY3 CCAR1 CCDC107 CCDC110 CCDC127 CCDC154 CCDC172 CCDC188 CCDC57 CCDC87 CCL16 CCL17 CCL23 CCL27 CCM2L CD248 CD276 CD33 CD3D CD3G CD48 CD7 CD9 CDC14C CDC25B CDC42BPG CDH22 CDH4 CDHR2 CDK12 CDK16 CDK6 CDKL3 CDYL CEACAM18 CEACAM3 CEBPA CEBPE CELA2B CELF4 CEP104 CEP131 CEP15 CEP295NL CEP57L1 CEP63 CEP97 CERS1 CES4A CETN1 CETN2 CFAP44 CFAP46 CFAP74 CFAP97 CFD CFHR5 CFI CGB1 CGB7 CGN CHAD CHID1 CHIT1 CHLSN CHN2 CHODL CHRD CHRNA4 CHRNB3 CHST10 CHST12 CHST7 CIAO3 CIBAR2 CIPC CKAP2L CLBA1 CLCN7 CLCNKB CLDN10 CLDN6 CLEC18B CLEC18C CLEC2L CLEC4C CLEC5A CLEC7A CLP1 CLPSL1 CLRN1 CLSTN1 CMIP CMTM7 CNBD1 CNR1 CNTN1 CNTN2 CNTN4 CNTNAP4 COG7 COL14A1 COL20A1 COL6A3 COMT CORO2A COX6A2 COX6B1 CPA1 CPNE2 CPT1A CRB2 CREB5 CRELD1 CRKL CRYAA CSAG1 CSDC2 CSNK1G2 CST1 CST3 CST4 CST7 CT45A3 CT45A6 CT45A7 CTDP1 CTHRC1 CTNS CTSB CTSF CTSV CXADR CXCL12 CXCR2 CXorf49 CXorf49B CYB561 CYB561D2 CYP11A1 CYP27C1 CYP2E1 CYTH2 CYTH3 DAOA DAPK3 DAZAP2 DBNDD1 DBNL DBP DDC DDX27 DDX4 DEAF1 DEFA1 DEFA1B DEFA3 DEFB123 DEFB124 DEFB125 DENND4C DENND5B DGCR2 DGCR6L DGKD DGKZ DIAPH3 DIP2B DIP2C DIPK1B DLG3 DLGAP2 DLK1 DMXL1 DNAJA3 DNAJB8 DNAJC4 DNLZ DNPEP DOCK8 DOK1 DPEP1 DPF3 DPM3 DPPA4 DPY19L3 DRICH1 DSCAML1 DTNB DTX2 DUSP7 DYNAP DYNC1I1 DYNLT4 EBF3 EBF4 ECEL1 EDN1 EDNRB EEF1A1 EEF1A2 EEIG2 EFCAB12 EFCAB6 EFNA1 EHD2 EHF EHMT1 EIF1 ELAVL4 ELF3 ELFN2 ELK3 ELMOD1 EMC10 ENHO ENTHD1 ENTPD3 ENTPD8 EOLA1 EPB41L1 EPB41L5 EPHX3 EPN1 EPOP EPPIN-WFDC6 EPX ERLN ESX1 ETFBKMT ETV7 EVI5L EXOSC5 EYA2 EZH1 F12 FABP7 FADS2 FAM110A FAM114A1 FAM117B FAM161A FAM167A FAM181A FAM25C FAM25G FAM53A FAM76A FAM8A1 FAM90A1 FAM90A7 FANCC FANCD2OS FANK1 FASN FBLN2 FBN3 FBXL2 FBXO2 FBXO27 FBXO3 FBXO48 FBXO9 FBXW5 FCGR2B FCN1 FCRL1 FEM1A FEV FGD2 FGF17 FGF22 FGFR2 FGFR4 FHL1 FIP1L1 FKBP10 FKBP4 FLCN FLNC FLT3LG FLT4 FMR1 FNDC1 FNDC11 FOXJ1 FOXJ3 FOXR1 FRG2 FSCN1 FSTL3 FSTL4 FUOM FXYD1 FXYD7 G2E3 GABARAPL1 GABPA GABRA1 GAGE1 GAGE10 GAGE12B GAGE12C GAGE12D GAGE12E GAGE12F GAGE12G GAGE12H GAGE12J GAGE13 GAGE2B GAGE2E GAGE8 GAL3ST2 GALE GALM GALNT8 GAPVD1 GARIN1A GARIN1B GARIN6 GAS2L2 GATA5 GBGT1 GCHFR GCM2 GDPD1 GET3 GFUS GGCX GGTLC2 GIGYF1 GIMAP4 GIMD1 GINS4 GJB3 GJC2 GLB1L2 GLIS1 GLT1D1 GLTPD2 GLYCTK GMPPA GNAS GNB2 GNB4 GNPTG GOLGA3 GOLGA6L7 GOLGA8A GOLT1A GPALPP1 GPBAR1 GPHN GPIHBP1 GPN2 GPR142 GPR173 GPR35 GPR55 GPR84 GPR87 GPRC5A GPRIN1 GPS1 GPSM1 GPT GPX4 GRAMD1C GRAMD2B GRAMD4 GREP1 GRHL3 GRIFIN GRIK4 GRK2 GRM4 GRPEL2 GSDME GSE1 GSN GSPT1 GSTP1 GSX1 GTF2IRD1 GUCD1 GZMM H4C6 H4C8 HARS1 HBQ1 HDAC1 HELLS HES4 HEXD HIP1 HIRA HK3 HKDC1 HLA-DQA2 HLTF HMBS HMCN2 HMG20B HMGA1 HMGB3 HMOX2 HNRNPUL1 HOXA9 HOXB1 HPCA HPCAL1 HR HRAS HRH2 HSD11B1L HSD17B4 HSF1 HSPA2 HSPG2 HYDIN ICAM2 ICMT ICOSLG IER5 IFNL3 IFT20 IFT27 IFT52 IGDCC4 IGFBP3 IGFBP5 IGFL1 IGFL2 IKBKG IL1RAPL2 IL21R IL22RA1 IL27 IL5RA ILF2 ILK IMPDH1 IMPG2 ING1 ING4 INPP5F INSC INSL4 INSR INSYN1 INTS6 IPO7 IPPK IQCE IQCJ IQCJ-SCHIP1 IQSEC2 IRAG2 IRAK3 IRF7 ITGAD ITGBL1 ITIH1 ITPRID1 IVD IZUMO2 JAKMIP1 JAKMIP3 KANK4 KBTBD11 KCNA7 KCNG1 KCNG2 KCNH7 KCNJ15 KCNJ4 KCNK16 KCNK18 KCNMB1 KCNQ4 KCNV1 KCTD12 KCTD6 KIAA0825 KIAA1217 KIAA1549L KIF18B KIFC2 KIZ KLC3 KLHDC1 KLHL1 KLK9 KMT2B KPNA5 KPRP KRT83 KRTAP10-1 KRTAP11-1 KRTAP12-1 KRTAP12-4 KRTAP9-4 KRTDAP KXD1 KYAT1 L1CAM LAGE3 LAIR1 LALBA LAMA5 LAMTOR4 LANCL3 LCK LCN10 LCN2 LCN8 LCN9 LDHAL6A LDLRAD4 LDOC1 LEFTY2 LEMD3 LENG9 LGALS2 LGALS7B LHFPL4 LIAT1 LIG4 LILRA4 LILRA6 LILRB2 LIM2 LIMS1 LLPH LMF1 LMNTD2 LMO1 LOC102724594 LOC102724652 LOC730098 LONP2 LRCOL1 LRPAP1 LRRC14B LRRC27 LRRC42 LRRC47 LRRC56 LRRC66 LRRTM3 LSM7 LSMEM2 LSP1 LUC7L LUZP4 LY6D LY6H LYAR LYG1 LYNX1 LYPD2 LYRM9 LYSMD2 MADD MAFB MAGEA1 MAGEA11 MAGEA3 MAMDC4 MAP3K11 MAP3K6 MAP3K7CL MAP7D3 MAPK11 MAPK15 MAPK3 MAPK8 MAPRE1 MAPRE3 MARK4 MAT1A MATK MATR3 MBD3L1 MCHR1 MCM3AP MDFI MDP1 MED12 MEFV MEIOC MEN1 MESP1 METTL21C METTL23 METTL25B METTL27 MEX3A MFAP5 MFF MFGE8 MFN2 MFSD12 MGAT3 MGAT5B MICAL3 MIDN MIEF2 MIER1 MINDY4 MIOS MIOX MIP MITF MIXL1 MLN MLST8 MLXIPL MMD2 MMGT1 MMP11 MMP2 MMP28 MMP9 MNT MORN1 MOSPD3 MOV10L1 MPHOSPH6 MRGBP MRGPRD MRGPRE MRM2 MROH6 MRPL21 MRPL35 MRPL45 MRPS17 MRPS18C MS4A18 MSANTD3-TMEFF1 MSTO1 MTERF1 MTM1 MTMR8 MTTP MTX2 MVD MVP MX1 MXRA5 MYADM MYBL1 MYCBP MYH3 MYL12B MYMK MYOD1 MYOM2 MYOZ3 MZT2B NAA16 NAPRT NAT14 NBL1 NDE1 NDST1 NDUFA11 NDUFB6 NDUFC1 NDUFV3 NECTIN1 NEDD1 NEDD8-MDP1 NEK2 NEK6 NFATC1 NFKB1 NFRKB NHERF2 NHSL2 NHSL3 NINJ1 NIPA1 NKAIN4 NKG7 NKIRAS2 NKX1-1 NKX2-8 NLRC5 NLRP11 NLRP12 NLRP13 NLRP4 NLRP6 NME1-NME2 NME5 NOLC1 NONO NOS1 NOS3 NOXO1 NPEPPS NPTX1 NPTXR NPW NR1D2 NR1H3 NR1I2 NR4A2 NRG2 NRTN NRXN2 NRXN3 NSG2 NSL1 NSMF NSUN4 NTMT1 NTRK1 NTSR1 NUDT14 NUDT17 NUP50 NUPR2 OBSCN OBSL1 OCA2 OCM2 ODAD1 ODF2 OLFML1 OLFML2A ONECUT3 OPN1MW OPN1MW2 OPRL1 OR10A3 OR10K2 OR10R2 OR10T2 OR13C9 OR1L3 OR1L6 OR1M1 OR2A5 OR2L13 OR2L3 OR2Z1 OR4C45 OR4D5 OR4K1 OR51I2 OR51V1 OR52N4 OR52W1 OR56A3 OR5P3 OR6C2 OR6C65 OR6Y1 OR7A17 OR7E24 OR8B2 OR9Q1 OSBPL5 OTOG OTOP2 OTUD7B OTULINL OTX1 OXGR1 OXR1 OXSR1 P2RY2 PACS1 PACSIN1 PADI6 PAEP PAGE2 PAGE5 PALM2AKAP2 PAPSS2 PAQR5 PARP15 PASD1 PATJ PAXX PC PCBP1 PCCA PCDHGA7 PCK1 PCNX4 PCOLCE PCSK4 PDCD1 PDE1A PDE6B PDGFB PDGFD PDIA3 PDILT PDLIM3 PDP2 PDSS2 PDXDC1 PEDS1-UBE2V1 PEMT PER3 PFKFB3 PGAM1 PGC PGLYRP2 PHACTR3 PHB2 PHC1 PHETA2 PHF2 PHF21A PHF21B PHF7 PHLDA2 PIGB PIGL PIGQ PINX1 PIP5K1A PKIB PKLR PKP3 PLA1A PLA2G4B PLA2G6 PLAUR PLCB2 PLCB3 PLCB4 PLCD1 PLCH2 PLCXD1 PLEKHG6 PLEKHJ1 PLEKHM3 PLEKHN1 PLK4 PLLP PLPP7 PLPPR4 PLXNB1 PMAIP1 PMEPA1 PNMA5 PNMA8B PNOC PNPLA1 PNPLA5 PNPO POC5 POFUT1 POLD3 POLE POLM POLN POLR2B POLR2H POLRMT POM121C POMGNT1 POTED POTEG POU2F2 POU2F3 POU3F1 PPAN PPAN-P2RY11 PPARA PPEF1 PPP1CA PPP1R14A PPP1R15A PPP1R1A PPP2R2B PPP4R2 PRAMEF12 PRDM2 PRELP PREX1 PRG3 PRIMA1 PRKAR2A PRKAR2B PRKRIP1 PRMT3 PRND PRODH2 PRR13 PRR20A PRR20B PRR20C PRR20D PRR20E PRR21 PRRC1 PRSS1 PRSS27 PRSS57 PRSS8 PRXL2C PSCA PSD PSG5 PSMA6 PSMA7 PSMB10 PSTPIP1 PTGDS PTGR2 PTH1R PTH2 PTOV1 PTPN1 PTPRE PTX4 PURG PVALB PVALEF PVRIG PXMP4 QPCT QPCTL QRSL1 QTRT1 RAB11FIP3 RAB17 RAB25 RAB32 RAB35 RAB3IL1 RAB6C RABGEF1 RADIL RAP1A RASGEF1C RAX2 RBM39 RBMS1 RBMXL3 RBPJL RC3H2 RDH8 REDIC1 RELA RENBP REPIN1 RETN REX1BD RFPL1 RFPL3 RGCC RGMA RGS18 RGS19 RGS3 RGSL1 RHEX RHOC RHOF RHOU RIC8A RIF1 RIOX1 RIPOR1 RLIG1 RNASEK RNF10 RNF111 RNF121 RNF151 RNF17 RNF181 RNF182 RNF223 RNF31 RNF6 ROPN1 ROS1 RPL13 RPL35 RPL38 RPL6 RPP14 RPRD1B RPS19BP1 RPS24 RPS26 RPS29 RPS6KA4 RTBDN RTKN RTL1 RTL3 RTL9 RTN4 RUNDC1 RXRA RYR3 S100A7 S100A7A SACK1A SAGE1 SALL1 SAMD13 SAMD14 SARDH SARM1 SC5D SCARA3 SCGB2A1 SCGB2B2 SCGB3A1 SCGN SCN3B SCN5A SCNN1D SCRN2 SDHAF4 SDK1 SDR42E1 SEC14L5 SEL1L2 SELENOI SELPLG SEMA3F SEMA7A SERPINA9 SERPINF2 SET SETDB1 SETX SEZ6L SEZ6L2 SFN SFR1 SFRP1 SFXN1 SGK3 SH2D3C SH3BP1 SHANK2 SHC2 SHH SHROOM2 SIGIRR SIGLEC11 SIGLEC6 SIRPG SIRT4 SIVA1 SIX5 SKIL SKOR1 SLC10A7 SLC16A10 SLC16A3 SLC16A8 SLC1A6 SLC24A1 SLC25A23 SLC25A26 SLC25A3 SLC25A33 SLC25A34 SLC27A1 SLC30A3 SLC34A1 SLC35B1 SLC35C1 SLC35D4 SLC35F1 SLC35G4 SLC35G6 SLC37A1 SLC52A1 SLC5A10 SLC5A12 SLC66A1 SLC6A11 SLC6A15 SLC6A3 SLC6A6 SLC6A8 SLC71A2 SLC7A10 SLC7A9 SLFN13 SMAD3 SMARCAD1 SMG5 SMIM1 SMIM13 SMIM21 SMKR1 SMN1 SMN2 SMYD2 SMYD5 SND1 SNX25 SNX29 SOCS5 SOFU1 SOHLH1 SON SOST SOX18 SOX7 SP6 SPACDR SPAG11B SPATA33 SPATA45 SPATC1L SPC24 SPMIP3 SPMIP9 SPNS3 SPRING1 SPRR2G SPRR3 SPRY2 SPRY3 SQSTM1 SRL SRPRB SRPX2 SRXN1 SSR2 SSTR2 SSTR5 SSX3 ST3GAL4 ST6GALNAC1 ST7 STAR STAU2 STK11IP STK17B STK25 STK31 STK32C STMP1 STRADA STUB1 STX11 STX16 STX1B SULT2A1 SUN1 SUN5 SUSD2 SUSD4 SYN3 SYNDIG1 SYNE3 SYNGR1 SYNGR3 SYNPO SYT1 SYTL3 TACO1 TAF1 TAF6L TAF9B TAFA5 TAGAP TANGO2 TAOK3 TATDN3 TBC1D13 TBC1D3 TBC1D3B TBC1D3C TBC1D3E TBC1D3F TBC1D3G TBC1D3H TBC1D3I TBC1D3K TBC1D3L TBKBP1 TBL2 TBX21 TBX22 TBXA2R TCEA2 TCIRG1 TDRD10 TECTA TELO2 TET1 TEX13C TEX264 TEX36 TFCP2 TFDP1 TFR2 TGFBR3L TGIF2LX TGM4 TGM6 TGM7 TH THOP1 TIAM2 TIMM17B TIMP2 TJAP1 TJP3 TLCD3B TLDC2 TLE2 TLR9 TLX2 TMBIM6 TMEM132B TMEM134 TMEM150B TMEM164 TMEM179 TMEM184B TMEM185B TMEM190 TMEM201 TMEM204 TMEM210 TMEM217 TMEM221 TMEM222 TMEM238 TMEM268 TMEM35B TMEM40 TMEM63A TMEM63B TMEM81 TMPRSS3 TMPRSS5 TMSB4X TNFSF13 TNFSF14 TNIK TNNC1 TNNT3 TNPO2 TNRC18 TNS1 TNS4 TNXB TOMM34 TOMM40L TOPAZ1 TOR1AIP2 TOR1B TOR3A TPM4 TPO TPRG1 TPSB2 TPSD1 TPSG1 TPST2 TPTE TRA2A TRA2B TRAF3IP2 TRAK1 TRAPPC6A TRERF1 TREX2 TRHDE TRIM2 TRIM49C TRIM50 TRIM58 TRIM60 TRIM9 TRIML2 TRIP13 TRIP6 TRPM2 TRPV1 TSHB TSPAN15 TSPY10 TSPY3 TSPYL6 TSSK1B TSTD2 TTC21B TTC9B TTYH2 TUBA8 TUBB4A TULP2 TULP3 TXNRD2 TXNRD3 U2AF1 UBA52 UBE2E3 UBE2O UBE2Q1 UBE2V1 UBE4B UBR3 UBXN6 UGT3A2 UHRF1 ULK1 URI1 UROS USE1 USF1 USP17L4 USP8 UST UTS2R VAMP4 VAV1 VCF1 VEGFC VPS26A VPS36 VPS53 VSTM2L VSX1 VWA1 VWC2 VWC2L VXN WAS WASHC1 WBP2 WDFY4 WDR36 WDR64 WDR87 WEE1 WNT7A WNT7B WNT9B WRNIP1 WT1 XAGE5 XKR5 XPO6 YEATS4 YIF1B YIPF3 YJU2B ZAP70 ZBP1 ZBTB1 ZBTB18 ZBTB40 ZBTB46 ZBTB48 ZC3H7A ZCWPW1 ZDHHC13 ZDHHC19 ZFP82 ZFPL1 ZFR2 ZFX ZIC2 ZIM2 ZMYM1 ZNF101 ZNF114 ZNF12 ZNF124 ZNF251 ZNF253 ZNF256 ZNF287 ZNF331 ZNF333 ZNF354C ZNF385C ZNF414 ZNF418 ZNF469 ZNF492 ZNF496 ZNF497 ZNF512B ZNF561 ZNF572 ZNF574 ZNF579 ZNF605 ZNF610 ZNF625 ZNF665 ZNF668 ZNF669 ZNF680 ZNF684 ZNF689 ZNF713 ZNF763 ZNF776 ZNF782 ZNF8 ZNF80 ZNF829 ZNF853 ZNF880 ZNF90 ZNHIT1 ZPBP ZPLD1 ZSCAN10

Column: 13148_2018_555_MOESM3_ESM.xlsx-Dec_Meth_Prom-MIR124-3
Genes (1053): A3GALT2 AARS1 ABCA4 ABHD17A ACBD3 ACOT1 ACOT4 ACSBG2 ACSS3 ADAM10 ADAMTS16 ADAMTS19 ADCY1 ADCY2 ADCY9 ADCYAP1R1 ADGRA1 ADHFE1 ADM5 ADRA1B AEBP1 AJAP1 AK5 AKAP12 ALDH4A1 ALG2 ALKBH1 ALMS1 ALOX15B AMBRA1 ANKRD30A ANKRD30B ANKRD33B ANKRD34C ANKS3 ANO5 ANTKMT ANXA2R AP3D1 AP5S1 APEX2 AQP1 AQP5 ARFRP1 ARHGAP45 ARHGEF40 ARPP21 ARRDC2 ASCL3 ASPNAT ATG9B ATP11A ATP1B2 ATP4A ATP5F1C ATP5MGL ATP5PD ATP6V1F ATP8A2 ATP8B2 ATP8B3 AUTS2 AVP AXL B3GNT7 B4GALNT1 B4GALT4 BAALC BABAM1 BAHCC1 BAIAP3 BARHL1 BARHL2 BARX1 BCL2 BECN1 BEND6 BET1L BGLAP BHLHE22 BHLHE23 BHMT2 BIRC5 BMI1 BMP3 BPIFA3 BRD8 BRINP2 BRMS1 BTBD3 C10orf53 C17orf107 C1QL2 C1orf105 C1orf94 C22orf23 C2orf72 C5AR2 C9orf57 CA3 CACNG8 CAMK2A CAMKK1 CAPRIN2 CARD8 CASR CASTOR1 CBFB CBX8 CCDC149 CCDC154 CCDC157 CCDC169 CCNA1 CCNO CCR7 CD151 CD40 CD52 CD7 CDH13 CDH3 CDH4 CDKN2A CDON CDR2L CDRT4 CENPT CFAP100 CFAP410 CHAC1 CHFR CHL1 CHODL CHRM1 CHRND CHST2 CHST8 CHTF8 CIDEA CIMAP1B CIMAP1C CIRBP CLDN10 CLDN11 CLDN18 CLDN9 CLEC17A CLEC18B CLEC2L CLIP4 CLVS2 CMIP CMTM2 CMTM3 CNKSR2 CNNM1 CNTFR CNTN1 CNTNAP2 COL14A1 COL26A1 COL4A2 COMMD9 COPB1 COQ7 CORO6 CORO7 CPNE5 CPNE7 CR1L CRACR2A CRB2 CREB5 CREBL2 CRELD2 CRHR1 CRIP1 CRISPLD1 CSPG4 CST1 CT45A1 CT45A7 CTDSPL CTNNA2 CUX2 CYGB CYP26C1 DAAM2 DAPK3 DARS1 DBR1 DCAF1 DCDC2B DDX25 DDX31 DDX4 DEFB125 DGCR6 DHDDS DHRS11 DIPK1B DLGAP2 DLGAP4 DLX4 DMKN DMRT1 DMRT3 DMRTA2 DNAJA1 DNAJC30 DNASE1L2 DNM3 DNMT3L DOK5 DOK6 DOK7 DOLPP1 DPP10 DPP6 DPYSL4 DPYSL5 DQX1 DRD4 DRD5 DSG2 DTX1 DUOX1 DUSP16 DUSP9 DUXA DYDC2 DYNLT5 E4F1 EAF1 EBF3 ECI1 ECRG4 EDDM3A EEF1A2 EEF1G EFCAB12 EFCC1 EFL1 EGFLAM EGFR EHD3 EHF EI24 EID3 EIF1 EIF3G EIF3K EIF4A3 EIF4G1 ELF2 ELF4 ELK4 ELOVL3 EME2 EML1 EN1 ENDOD1 ENTPD8 ENY2 EPHA4 EPHA6 EPO EPYC ESPNL ESR1 ESYT3 EVA1A EVC EXD3 EXOC1 EXOSC2 EYA4 F11 FAM110B FAM133A FAM135A FAM227B FAM228A FAT4 FBH1 FBLIM1 FBLL1 FBXL7 FBXO44 FCAMR FCGR3B FDXR FERMT3 FES FEZF1 FEZF2 FGD4 FGF21 FGF5 FGF9 FLI1 FLRT2 FLT1 FMNL1 FNDC1 FOXB1 FOXB2 FOXC2 FOXD2 FOXD3 FOXD4L3 FOXD4L6 FOXE1 FOXF2 FOXG1 FOXI2 FOXL1 FOXL2 FOXP1 FRG2 FRYL FSAF1 FTSJ1 FXR2 FXYD6 FYCO1 FZD10 G0S2 GABRA1 GAD1 GAD2 GAK GALNT13 GALNT17 GALNTL6 GALR1 GALR2 GARIN5A GATA4 GBA3 GDF7 GFOD1 GJA3 GLB1L3 GLRB GLT1D1 GLT8D1 GLUD2 GMPPA GNAI2 GNAS GNRH1 GOLGA3 GOLGA8B GOLM2 GPI GPR26 GPR27 GPR50 GPRASP1 GPRC5C GPRIN2 GPRIN3 GPX1 GPX8 GRAMD4 GREM1 GRIA2 GRIA4 GRID2 GRIK4 GRIK5 GRIN1 GRIN2C GRWD1 GSC GSX1 GUCY1A1 H2AC15 H2BC15 H4C6 HAND2 HBM HCAR3 HECW1 HES5 HEXA HEXIM2 HIC1 HMCN2 HMGB3 HMX2 HMX3 HOATZ HOXA6 HOXC10 HOXC13 HOXC9 HOXD10 HOXD12 HOXD13 HPN HS3ST2 HS3ST4 HS3ST6 HSPB7 HTR1A HTRA1 HYAL1 ICAM1 ICAM5 IFI16 IFI30 IFNGR2 IFT38 IFT46 IGF2 IGF2BP1 IGFBP1 IGLON5 IGSF23 IKBKG IKZF1 IKZF4 IL1R1 INA INHA INO80 INS-IGF2 INSR INTS11 IPO5 IQCF2 IRAK4 IRF4 IRX1 IRX3 IRX4 IRX6 ISL2 ISLR2 ISM1 ISYNA1 ITGAE IZUMO2 IZUMO4 JAM3 JOSD2 JPH3 JSRP1 KASH5 KATNAL2 KAZN KCNA1 KCNA5 KCNC3 KCNH3 KCNJ12 KCNK13 KCNK2 KCNK7 KCNQ5 KCP KDM2A KHDC4 KIAA0319L KIAA1217 KIF1A KIF2C KLF11 KLHL2 KLHL36 KMT5B KNCN KRABD3 KRI1 KRT7 KYAT1 LAIR1 LARGE2 LARP1B LAYN LBH LCN6 LDB1 LEMD1 LEPR LETM1 LETM2 LHX8 LIG1 LILRA6 LIMK1 LIN7B LMX1B LOC102724652 LPO LRAT LRFN5 LRRC3B LRRC42 LRRFIP1 LTB4R LTK LVRN LZTS2 MAFA MAGEB2 MAL MAMDC4 MAOA MAP2K4 MAP3K14 MAP7 MAPK4 MASP2 MASTL MBOAT7 MCEMP1 MCF2L MCL1 MDFI MEGF10 MEGF8 MEGF9 MEI1 MEST METTL3 MFAP5 MGAT3 MICU3 MINAR1 MKNK2 MLC1 MLF2 MMP2 MMP23B MMP24OS MORN1 MOV10L1 MPP1 MPPED1 MPV17 MRPL36 MRPL9 MRPS34 MSI2 MST1R MSX2 MTA3 MUC12 MUSK MUSTN1 MVD MYOD1 MYRF MYRIP NANOS1 NAT14 NBEA NCAM2 NCR2 NDRG4 NDUFA11 NDUFA8 NECAB1 NECAB3 NEFH NEGR1 NEK2 NEK5 NEK6 NELL1 NEU4 NEUROD6 NEUROG3 NFATC1 NFE2L1 NFRKB NIM1K NKRF NKX1-1 NKX1-2 NKX2-2 NKX2-3 NKX2-6 NKX3-2 NKX6-2 NLGN1 NLGN4Y NLRP1 NLRP3 NME3 NOB1 NOL3 NOM1 NOTCH3 NOTCH4 NOX5 NPBWR1 NPC1 NPHP4 NPR3 NPRL3 NPY NPY2R NR2C2AP NR2E1 NR4A2 NR5A2 NRG1 NRG3 NRIP3 NSFL1C NSG1 NSMCE2 NTM NTMT1 NTN1 NTNG2 NTRK1 NTSR1 NUDT10 NUDT18 NUPR1 NUTM2A NWD2 NXNL1 OLFM1 OLIG2 OPLAH OPRL1 OR9G4 OTP OTX1 OTX2 P2RX2 PALM2AKAP2 PAX1 PAX2 PAX3 PAX7 PAX9 PAXBP1 PAXIP1 PCDH10 PCDH17 PCDHA10 PCDHGA11 PCDHGC4 PCID2 PDE10A PDE1B PDE4B PDE8B PDIA2 PDPN PDX1 PEAR1 PES1 PGPEP1 PHACTR3 PHC1 PHF11 PHKG1 PHLPP2 PHRF1 PHYHIPL PILRB PIM2 PIP4K2B PITX1 PKIB PKP1 PLA2G15 PLAAT2 PLAAT4 PLAUR PLEKHA4 PLEKHM2 PLK5 PNPLA3 PODN POLA2 POLD1 POLE3 POLR2E POLR3H POMK POU4F1 POU4F2 POU4F3 POU6F2 PPARG PPM1K PPM1N PPP1R16B PPP1R26 PPP3CB PPP6R1 PRAC2 PRAF2 PRAMEF1 PRAMEF2 PRCD PRDM12 PRDM16 PREB PREX2 PRH1 PRL PRM3 PRMT8 PROM2 PROSER3 PRPF40B PRPH PRPSAP2 PRR16 PRR36 PRRG3 PSMB1 PSMC2 PSMD7 PSME2 PSORS1C2 PTF1A PTGER1 PTH2R PTPN11 PTRH1 PTTG1IP PXK QKI QSOX2 QTRT1 RAB11FIP4 RAB37 RAB3A RAB5B RALYL RANBP3 RARRES2 RASL10A RAX RBM14 RBM14-RBM4 RBM24 RBM28 RBM4 RCC1 RCC2 REM1 REV3L RFX1 RGS14 RGS20 RHBDL3 RHOC RHOQ RHPN2 RIBC1 RILP RILPL1 RIMS2 RIPK3 RIPOR1 RIPPLY2 RIPPLY3 RNF157 RNF32 RNH1 ROBO4 RPEL1 RPH3A RPL13 RPL26L1 RRN3 RSPO3 RTL1 RTL10 RTN2 RTN4R RUFY1 RXFP3 RYR2 S1PR3 SALL3 SATB2 SBSN SCAP SCHIP1 SCT SDC2 SDF4 SELENOV SEMA6D SERHL2 SERPINI1 SETD9 SEZ6L SFXN4 SGIP1 SH2D4B SH3GL3 SH3YL1 SHB SHOX2 SIM2 SIVA1 SIX2 SIX3 SKA2 SLC12A5 SLC16A2 SLC16A3 SLC17A7 SLC18A3 SLC24A4 SLC25A18 SLC25A22 SLC2A4RG SLC2A6 SLC32A1 SLC34A3 SLC35F3 SLC43A1 SLC45A2 SLC47A1 SLC60A1 SLC66A2 SLC67A1 SLC6A11 SLC6A17 SLC6A2 SLC6A5 SLC7A10 SLITRK2 SLITRK5 SMAD3 SMG6 SMIM22 SMN1 SMN2 SMURF1 SNAI1 SNTG1 SNTG2 SNX32 SOBP SORCS3 SOX1 SOX11 SOX14 SOX17 SOX8 SPAG6 SPATA2L SPATA31A3 SPATS1 SPEG SPESP1 SPIB SPPL2B SPRED3 SPX SRFBP1 SRP54 SSC5D SSNA1 SSU72 ST3GAL6 ST6GAL1 ST6GALNAC3 ST8SIA2 STAC3 STARD13 STAT3 STIMATE-MUSTN1 STK24 STK32B STOX2 SULT1E1 SUN1 SUPT20HL1 SYCE3 SYCP2L SYNDIG1 SYPL2 SYT9 TADA3 TAFA5 TAMALIN TAS2R9 TAX1BP3 TBC1D15 TBC1D16 TBX1 TBX22 TCF25 TCF7 TEKTIP1 TEX29 TFAP2C TGM3 THAP1 THBS4 THSD7B TLX3 TM6SF1 TMEM108 TMEM109 TMEM132C TMEM132E TMEM138 TMEM178B TMEM204 TMEM215 TMEM240 TMEM52 TMOD4 TMPRSS3 TMPRSS5 TNFRSF13C TNFRSF25 TNFRSF6B TNNI1 TOM1 TP73 TRABD TRAK1 TREX2 TRHDE TRIM50 TRIM67 TRIM7 TRIM71 TRMT2A TRPC4AP TRUB2 TSPAN11 TSPY10 TSPY3 TTC39A TTC7A TTYH2 TUB TUBB6 TUBG1 TUBGCP2 TUNAR TUSC2 TVP23C-CDRT4 TWIST2 TXNDC11 TXNDC2 UBE2C UBE2D2 UBXN6 UHRF1 ULBP2 UNC5A UNC5D UNC80 UNCX UQCR11 URGCP USP25 USP33 USP43 USP50 USP9X UTF1 VASH1 VAX1 VAX2 VMA12 VPREB1 VSIG2 VSTM2A VSTM2B VSX1 VWC2 WARS2 WFDC11 WNT3A WNT7B WSCD2 WTIP WWC3 XBP1 XPO6 ZACN ZAR1 ZBTB10 ZBTB16 ZBTB32 ZBTB34 ZC3H10 ZCCHC14 ZCCHC9 ZEB1 ZFAND2B ZFHX4 ZFTRAF1 ZFYVE19 ZIC3 ZMYM5 ZMYND15 ZNF101 ZNF135 ZNF223 ZNF253 ZNF296 ZNF304 ZNF324 ZNF331 ZNF33B ZNF37A ZNF382 ZNF415 ZNF444 ZNF449 ZNF454 ZNF492 ZNF503 ZNF528 ZNF549 ZNF555 ZNF568 ZNF570 ZNF580 ZNF587 ZNF619 ZNF622 ZNF653 ZNF662 ZNF680 ZNF683 ZNF718 ZNF726 ZNF793 ZNF804B ZNF805 ZNF813 ZNF84 ZNF880 ZNF883 ZNF90 ZPBP2 ZSCAN18 ZSWIM7

Column: 13148_2018_555_MOESM5_ESM.xlsx-Expression_vs_Methylation-GB_Dec_Expressed_Genes
Caption: differences that may result from human heterogeneity. TCGA DNA methylation studies were performed using HM4**5**  Dataset 2: Colon Tumor vs. Normal Colon from TCGA (COAD) – processed methylation and overlap with expression data. Dataset contains distribution of methylated CpG sites for seven matched colon tumor and normal colon samples from HM450 assay raw data. Additionally, gene names with corresponding counts of differentially methylated CpG sites are provided for gene bodies and promoter regions. A comparison of differentially expressed genes from TCGA samples is then intersected with genes that show differential methylation. (XLSX 659 kb)
Genes (976): A2M ABCA1 ABCB1 ABCB6 ABCC1 ABCG2 ABI3BP ABLIM2 ABLIM3 ACAA2 ACACB ACAP1 ACHE ACSF2 ACTA1 ACTL10 ACVRL1 ACYP1 ADA ADA2 ADAM8 ADAMDEC1 ADAMTS1 ADAMTS2 ADAMTSL4 ADAP2 ADAT3 ADCK5 ADCY5 ADCY9 ADRA2A AGAP3 AGO2 AGRN AGT AHCYL2 AHNAK AKAP12 AKR1C3 ALDH4A1 AMN AMOT ANK3 ANKMY1 ANKRD13B ANKRD16 ANKRD44 ANO10 ANPEP ANTXR2 AOC3 AP1S2 APBB1 APBB1IP APC APCDD1 APOBR APPL2 ARHGAP10 ARHGAP39 ARHGAP42 ARHGAP44 ARHGAP9 ARHGEF19 ARHGEF25 ARHGEF6 ARL4D ARMCX1 ARRB1 ARRDC4 ARVCF ASAP3 ASB2 ASPSCR1 ASXL1 ATAT1 ATL1 ATOSA ATP11A ATP2A3 ATP2B4 ATP7B ATP8A1 ATP8B2 AXIN2 B3GALT4 B3GALT5 B3GNT6 B3GNT7 B3GNT8 B4GALNT3 B4GALT7 B9D1 BACE2 BCAR3 BCL2 BCL2L11 BCL2L15 BEST4 BEX4 BHLHE41 BIRC3 BMERB1 BMP2 BMP3 BMP4 BOC BOP1 BST1 BTBD3 BUB1 C16orf89 C1QTNF12 C1QTNF5 C1orf115 C1orf21 C1orf210 C2 CA12 CA2 CA4 CA7 CADM3 CALD1 CAMK2D CAMK2N1 CAPN2 CAPN9 CAPS CARS2 CASP5 CAVIN1 CBX3 CBX4 CBX7 CCDC57 CCDC80 CCDC85B CCL28 CCN5 CCND1 CCNE1 CCNI2 CCNO CCNQ CCT7 CD163L1 CD247 CD276 CD302 CD37 CD44 CD6 CD7 CD8A CDC14A CDC25B CDC42EP3 CDC50B CDCA4 CDH11 CDH3 CDHR5 CDIP1 CDKL1 CDKN2B CELSR1 CENPM CEP72 CES2 CFD CFL2 CHCHD6 CHEK1 CHGA CHGB CHP2 CHPF CHRDL1 CHST15 CHTF18 CKAP2 CLDN23 CLDN5 CLEC3B CLIC3 CLIP3 CLIP4 CLMN CLMP CLU CLYBL CMSS1 CNKSR3 CNN1 CNNM2 CNNM4 CNRIP1 CNTFR CNTN4 COL12A1 COL14A1 COL17A1 COL1A1 COL1A2 COL4A1 COL5A1 COL5A2 COLEC12 COMT CPEB2 CPED1 CPM CPQ CPT1A CROT CRYAB CSAD CSNK1E CTPS1 CTSF CXCL12 CXXC5 CYBRD1 CYRIA CYTIP CYYR1 D2HGDH DAAM2 DBNDD1 DCN DCUN1D2 DDR2 DDX31 DEMA1 DENND1C DENND5B DES DGKA DGKZ DHDDS DISP2 DIXDC1 DKC1 DMD DMKN DMXL1 DOCK10 DOCK2 DOCK6 DOCK8 DORIP1 DPYSL3 DSN1 DST DTNB DUSP1 DUSP10 DUSP4 DVL1 DYRK2 E2F5 E4F1 EAF2 ECE1 ECE2 ECRG4 EDIL3 EDN3 EDNRB EEPD1 EFEMP1 EFNA3 EGLN3 EHMT2 EIF4E3 ELMO1 ELN ELOVL5 EMB ENDOD1 ENGASE ENPP2 ENTPD5 ENTPD8 ENTREP2 EPAS1 EPB41L3 EPB41L4A EPB41L4B EPHA10 EPHB2 EPHB3 ETS1 ETS2 EVA1B EVPL EXOC6B EXOSC7 F13A1 F2R F2RL1 FADS2 FAM107A FAM107B FAM117A FAM156A FAM221A FARP1 FASN FASTKD4 FBLIM1 FBLN1 FBLN5 FBXL8 FBXO22 FCGBP FERMT1 FERMT2 FEZ1 FEZ2 FGD4 FGFR1 FGFR2 FGFRL1 FGGY FHL1 FIRRM FKBP10 FKBP1B FLI1 FLNA FLVCR2 FMNL2 FMO5 FNDC10 FNIP2 FOXA2 FOXF1 FOXF2 FOXN3 FOXP4 FRMD1 FRMD3 FRMD4B FRZB FSCN1 FXYD1 FXYD6 FYB1 GAB1 GABARAPL1 GALNT6 GAS7 GCNT2 GCNT3 GDF15 GIMAP6 GINS2 GJB3 GNA11 GNAI1 GNAL GNAO1 GNG11 GNG12 GOLM1 GPC1 GPT GPT2 GPX3 GPX4 GRAMD1A GRB10 GREM2 GSTM2 GSTP1 GTF2IRD1 GTF3A GTPBP3 GYPC H2AC25 HAGHL HAUS7 HDGFL3 HELZ2 HENMT1 HEPACAM2 HERC3 HHEX HMBS HMGA1 HMGCS2 HMOX1 HOXD1 HPDL HSD17B7 HSPA2 HSPB2 HSPB6 HSPB8 HTRA3 HVCN1 HYCC2 IDUA IFI6 IGFBP3 IKZF1 IL17RB IL1R1 IL6R IMPDH1 IQGAP2 IRAG1 ISX ISYNA1 ITGA4 ITGA7 ITGB7 ITIH5 ITM2A ITM2C ITPKB JAG2 JAM2 JAM3 JAZF1 JOSD1 KANK2 KBTBD11 KCNMA1 KCNN4 KCNQ1 KCNS3 KCTD12 KCTD14 KCTD9 KHDC4 KIAA0513 KIAA1671 KIF12 KIF13B KIF1C KIFC3 KIT KLF9 KLHDC8B KLK1 KRT7 KRT80 KTN1 L1CAM LAG3 LAPTM4B LARGE1 LARGE2 LCN2 LCP1 LDHB LENG8 LFNG LGALS2 LGALS3 LGR4 LIMA1 LMBRD1 LMO2 LMOD1 LOC728392 LOXL1 LOXL2 LPAR1 LPCAT1 LPCAT3 LPP LRP11 LRRC1 LRRC14 LRRC20 LRRC61 LRRFIP2 LSM2 LSP1 LTB LTK LXN MAB21L2 MACROD1 MAD2L2 MADCAM1 MAF MAGEH1 MALL MAMDC2 MAN1C1 MANEAL MAOA MAOB MAP4K1 MAPK8IP3 MARCKS MARS2 MATK MATN2 MBNL1 MCM4 MCM7 MDFI MDFIC ME1 MEF2C MEIS1 MEST METTL26 MEX3D MFAP2 MFAP4 MFAP5 MGAT4A MGLL MGRN1 MIB2 MIDEAS MIER3 MMP11 MMP14 MMP28 MMRN2 MOB3B MOCS1 MOGAT2 MPG MRGPRF MROH6 MRPS17 MSI2 MSRA MSRB3 MT1E MT1F MT1G MT1H MT1M MTHFD1L MTM1 MXI1 MYBL2 MYH11 MYL9 MYLK MYO15B MYO1D MYORG MYZAP MZF1 NAAA NBEAL2 NDN NDRG1 NDRG2 NEDD4L NEGR1 NEK6 NEU4 NEURL1B NHERF1 NHSL1 NIBAN1 NID2 NKRF NMB NOB1 NOL3 NONO NOP2 NOP58 NOS3 NOTCH1 NOTCH3 NOXO1 NPEPL1 NR2F1 NR3C1 NR3C2 NR5A2 NRP2 NSUN5 NTHL1 NTMT1 NTN1 NUDCD1 NXN OGT OLFM1 OLFML2A OLFML2B OPN3 OSBPL1A P2RY1 P2RY14 P4HTM PABPC3 PAG1 PALD1 PALLD PALM PALS1 PAMR1 PAPSS2 PAQR5 PARD6A PBX1 PCED1A PCID2 PCSK1N PCSK5 PCSK9 PDCD4 PDE2A PDE3A PDE4D PDE5A PDE8A PDE9A PDGFD PDGFRA PDK4 PDLIM3 PDP1 PDPN PDZRN3 PELI2 PEMT PER1 PGGHG PGM5 PGP PHF19 PHGR1 PHLDA1 PHYH PID1 PIEZO1 PIGR PIK3CD PINK1 PITPNM3 PITX1 PKIG PLAAT3 PLAC8 PLAC9 PLAGL2 PLAU PLCD1 PLCE1 PLCG1 PLCL2 PLEKHA7 PLEKHB1 PLEKHG5 PLEKHO1 PLOD2 PLS3 PLXNA1 PLXNB1 PMEPA1 PNMA1 POLA2 POLR2I POLRMT PORCN POU2AF1 PPARGC1B PPM1H PPM1L PPP1R13L PPP1R14A PPP1R16B PQBP1 PRELID2 PRICKLE3 PRKACB PRKAR1B PRKAR2B PRKCB PRKG1 PRNP PRPH PRR15 PSAT1 PTDSS2 PTGDR2 PTGER4 PTK2B PTK7 PTN PTPN21 PTPRR PUF60 PUS1 PUS7 PYY QPRT QTGAL QTRT1 RAB37 RAB3D RAC3 RAI2 RAPGEFL1 RARG RASGRP2 RASL12 RASSF2 RASSF5 RAVER2 RBM28 RBM47 RBP1 RCAN2 RCCD1 RCN3 RCSD1 REP15 RETREG1 RFC3 RGL1 RGMA RGS2 RHBDF1 RHOD RHOF RHOU RMDN2 RNF126 RNF152 RPL13 RPL18A RPL21 RPL26L1 RPL28 RPL39 RPS6KA5 RPUSD1 RTEL1 RTN1 RUBCNL RUNX1 RUVBL1 RUVBL2 S1PR1 SAMD4A SCARB1 SCLY SCN1B SCP2 SCUBE2 SECTM1 SEMA3F SEMA6A SEMA6D SERPINE1 SESN1 SESN2 SEZ6L2 SFRP1 SFRP2 SGCE SGK1 SH3BGRL SH3BP4 SH3PXD2B SHB SHLD1 SHROOM3 SIPA1L2 SLC11A2 SLC12A8 SLC13A2 SLC16A9 SLC17A9 SLC19A1 SLC1A1 SLC22A17 SLC22A23 SLC25A15 SLC25A22 SLC25A29 SLC25A42 SLC26A2 SLC29A1 SLC35D1 SLC35E4 SLC36A1 SLC37A2 SLC38A5 SLC44A4 SLC46A1 SLC46A3 SLC4A2 SLC4A4 SLC51B SLC6A6 SLC7A1 SLC7A5 SLC9A2 SLC9A3 SLC9A9 SLCO4A1 SLIT3 SLMAP SMAD6 SMAD7 SMOC2 SMOX SMPD3 SMYD2 SMYD3 SNCG SND1 SNX24 SOCS2 SORBS1 SORBS2 SOSTDC1 SOX4 SOX9 SPARC SPARCL1 SPART SPIB SPINDOC SPMIP4 SPN SPNS2 SPON2 SPPL2A SRI SS18L1 SSBP2 SSBP4 SSC5D SSPN SST STBD1 STMN2 STOM STX16 SUCLG2 SULF1 SULT1A1 SUV39H1 SVIL SYNC SYNGR1 SYNM SYNPO SYNPO2 SYP SYT11 SYT7 SYTL1 SYTL2 TAGAP TBC1D16 TBC1D9 TBCD TCEA3 TCF21 TCF7 TCF7L1 TCFL5 TEK TELO2 TENT5C TESC TEX30 TFAP4 TFDP1 TGFB1I1 TGFBR3 THBS2 THY1 TIPE3 TLCD2 TLE2 TLR1 TM7SF2 TMC6 TMCC3 TMEM131 TMEM161A TMEM185B TMEM220 TMEM25 TMEM273 TMEM35A TMEM37 TMEM47 TMEM63A TMEM63C TMPRSS2 TNFRSF6B TNFSF12 TNNC2 TNXB TOP1MT TOX TP53INP1 TP53INP2 TPD52L1 TPD52L2 TPGS1 TPX2 TRABD TRAF3IP2 TRAF3IP3 TRANK1 TRAP1 TRAPPC5 TRIM27 TRIM29 TRIM31 TRIM36 TRIP6 TRMT61A TSC22D3 TSPAN18 TSPAN5 TSPAN7 TTC22 TTLL4 TUBA1C TXNIP UBTD1 UCHL1 UCN3 UHRF1 URB1 URB2 USP2 UTP14A VAV1 VCAN VILL VIPR1 VPS35L VSIG2 VWA1 WDR90 WFDC1 WIPF1 WNT5A WSCD1 WWTR1 XAB2 XRCC3 YAE1 ZBTB18 ZBTB7B ZBTB7C ZEB1 ZEB2 ZFP3 ZFYVE28 ZNF134 ZNF251 ZNF350 ZNF415 ZNF703 ZNF783 ZNF844 ZNRF3 ZSCAN18 ZSWIM4
